Paper: PMC6918167
Source: Rummagene, which extracts columns of genes from supplementary tables. Genes are given as human symbols even where the study used another organism, and not in the table's order.

Column: polymers-11-01743.nxml--Gene
Caption: which amplify transcripts characteristic of endothelial cells and osteoblasts. Primer sequences are listed in **Table 1**  Primer sequences for RT-PCRGAPDHALPOCNCOL1A1vWFVEGFAANGPT1ANGPT2
Genes (6): ANGPT1, ANGPT2, BGLAP, COL1A1, GAPDH, VEGFA
